Paper: PMC9399435
Gene lists read by software from the paper's tables and supplementary files (Rummagene). Names were converted to human gene symbols, whatever the organism studied; row order is not kept.

Column: fonc-12-925615.nxml--DEG-SIGs
Caption: with the mutation of RUNX1 (p=0.015) and TET2 (p=0.054) considered by chi-square test ( **Table 2**)  Results of Chi-square test to 5 common mutated genes based on regrouping LASSO model in TCGA-AML databaseDNMT3AIDH1NRASRUNX1TET2
Genes (41): ADAMTS3, AKT3, ANXA5, APOL3, ASB2, CCR5, CD109, CD4, CD52, CLCN5, CLIC2, CREB5, CSF2RA, CTSD, CXCR2, CYP27A1, CYRIA, DAPK1, DPYD, F12, HAL, HNMT, HRH1, HSPA6, ICAM3, ITGAL, ITGAM, ITGB2, LGALS1, LSP1, LST1, NUCB2, PLA2G4A, PTGS1, S100A4, SELE, SFXN3, SIGLEC10, SLA, TNFAIP2, UPP1

Column: DataSheet_1.docx-1-98_SIGs
Caption: methylation profile data and integrated clinical information for 97 samples from TCGA database ( **Table S1**)  Click here for additional data file
Genes (97): ADAM12, ADAMTS3, ADGRE5, AHNAK, AIF1, AKT3, ANXA5, APOL3, ARHGAP10, ARL1, ASB2, ATP6V1A, BST2, C1orf162, C1orf54, CCR5, CD109, CD37, CD4, CD52, CD79B, CFL1, CLCN5, CLIC2, CLIC3, CREB5, CRYBB1, CSF2RA, CTPS1, CTSD, CXCR2, CYP27A1, CYRIA, CYTH1, DAB2, DAPK1, DARS1, DAXX, DPYD, EMP3, F12, FABP5, FERMT3, GAB3, HAL, HELLS, HNMT, HRH1, HSPA6, ICAM3, IDH3A, IGFBP5, IKZF1, IL3RA, INPP5F, ITGAL, ITGAM, ITGB2, ITGB4, KIR2DL1, KIR3DL2, KLRG1, LAMP2, LGALS1, LRRC42, LSP1, LST1, MAK, MBP, MMD, MOCOS, NCAM1, NUCB2, OFD1, PDCD1, PIK3IP1, PLA2G4A, PNPLA6, PTGES2, PTGS1, RPS9, RUBCN, S100A4, SELE, SFXN3, SIGLEC10, SLA, SPCS3, ST3GAL6, ST8SIA4, TACSTD2, TLR9, TNFAIP2, TOGARAM2, TOX4, UPP1, VCAM1
